Gene lists read by software from the paper's tables and supplementary files (Rummagene). Names were converted to human gene symbols, whatever the organism studied; row order is not kept.

Genes (7): MAPK8, PAX8, SHH, ZNF438, CLU, INHBB, AMHR2
Column: 41598_2024_Article_81187.nxml-Table_1-Nearest_Gene

Genes (7): PAX8, SP1, ATP8A2, INHBB, PSD4, FOXD4L1, TARBP2
Column: 41598_2024_81187_MOESM1_ESM.xlsx-Sheet1-Gene

Genes (9): TARBP2, ESPL1, PFDN5, INHBB, AMHR2, AAAS, CLU, SHH, PAX8
Column: 41598_2024_81187_MOESM2_ESM.xlsx-Sheet1-Gene

Paper: PMC11621517
